Paper: PMC10804562
Source: Rummagene, which extracts columns of genes from supplementary tables. Genes are given as human symbols even where the study used another organism, and not in the table's order.

Column: 12014_2024_9451_MOESM8_ESM.xlsx-Supplemental_Table_12-Unnamed_5; 12014_2024_9451_MOESM8_ESM.xlsx-Supplemental_Table_12-Unnamed_12; 12014_2024_9451_MOESM8_ESM.xlsx-Supplemental_Table_12-Unnamed_19
Genes (160): PRKCB, FN1, HSP90AB1, MAPK13, ACACA, RPS6KA5, BRAF, PKN1, ZAP70, VAV3, PKN2, NOS3, H2AX, ATR, TLE3, PRKCQ, AKT1, ADD3, MTOR, BLVRA, PRKACB, LCN1, CDK2, SNCA, H3-3A, NPM1, TSC2, CD44, PRKCI, PRKCA, ATM, SDC1, HLA-DRA, MARCKS, TAB2, FOXO1, STAT5A, MSN, STAT3, SRC, CREB1, ARRB1, ERBB3, CCNA2, RDX, GAPDH, ANXA2, EIF2S1, ANXA1, AURKA, BCR, HLA-DPB1, ILK, PLK1, HSP90B1, PTPN11, TGFB1, NQO1, DIABLO, PRKAA1, LAMP2, AKT2, YAP1, ERBB2, VASP, INPP5D, HSP90AA1, RPS6, LRP6, PLCG1, PDPK1, MAP3K5, CD9, GSK3B, LCK, STAT6, CAV1, PAK2, STAT1, PXN, GSK3A, LMNA, MYD88, MAPK8, PTK2, CCNB1, HLA-DRB5, ALDH1A1, HDAC6, MSH2, NRAS, ESR1, PTPRC, SQSTM1, MGMT, EZR, JAK1, HSPB1, MAPK3, CD276, NR3C1, MAP2K1, CALR, RPS6KA1, MKI67, TYK2, BAX, HMGB1, CD63, RB1, PAK1, ABL1, H4C1, MLH1, HDAC4, HLA-DQB1, ICAM1, PTK2B, CRKL, EGFR, CTNNB1, DSTN, PTEN, PRKACA, BECN1, MSH6, IGF1R, PARP1, MAPK14, CRK, MAPK12, SPP1, PRKDC, HDAC3, DGKA, ERBB4, PDGFRB, FADD, MAPK1, RAF1, RELA, HDAC1, RPS6KB1, PRKCD, CFL1, SPTAN1, HRAS, ACLY, FOXO3, TUBB3, CDH2, SYK, PLA2G4A, KRAS, SMAD2, GRB2, HLA-DPA1, BIRC5, LIMK2, INSR

Column: 12014_2024_9451_MOESM8_ESM.xlsx-Supplemental_Table_15-Gene; 12014_2024_9451_MOESM8_ESM.xlsx-Supplemental_Table_16-Gene
Genes (306): MRPS22, PALM2AKAP2, MRPS9, NIBAN1, FBLN2, KRR1, FBLN1, C4B, COL5A1, SERPINA6, ME1, SNW1, DDX23, GPD2, PXDN, MCCC2, SYNPO2, ILK, RBM39, COMP, ESRP1, PPP1R12C, MSH2, VIRMA, MAN1A1, USP39, HSPA9, KRT18, EPCAM, CYP51A1, FKBP11, CFH, NEXN, THBS1, A2M, NES, PRP4K, SYNE1, TPM1, CNN3, KRT8, APOB, SNX9, APOA1, PKP3, HNRNPA1, SERPINA7, HNRNPU, EHD2, C3, NUP210, NOP58, PRKDC, COL3A1, KNG1, MSH6, MYBBP1A, MRC2, VAT1, SORBS3, LRPPRC, SMARCA4, CHD4, CBX8, FLNA, LBP, DPT, SPTBN2, HRG, C5, PALLD, PRPF8, TPM4, C8G, ANXA6, STAB1, C2, SERPIND1, OLFML1, GTPBP4, VCL, TPR, LAMA4, NSUN2, POLD1, SBF1, ITGA1, COL1A1, THBS2, PDLIM4, KRT19, POSTN, SERPINA1, CORO1C, ITIH2, MPHOSPH10, PARVA, SUPT16H, NID2, GGT5, CDH11, VIM, OGN, SYNM, GSN, VTN, FMOD, SRRT, PNPT1, COL14A1, PUF60, EFEMP2, PRELP, AIFM1, CALD1, XRCC6, TPM2, MYH11, DHX9, RAB23, UTP3, SERPINF2, ITIH4, COL5A2, PRXL2A, EMILIN2, ENTPD1, GTF2I, PRKG1, DDX18, MCM6, SERPINA4, RSU1, RAI14, CLU, UTP4, LTBP1, SERPINA3, RCL1, TFB2M, PHLDB1, SH3GL1, WDR3, PLEKHO2, NT5E, CIB1, DNAJC19, CSE1L, CAVIN1, MYLK, TNC, C1R, TNS1, FERMT2, SPINT1, LTBP2, EPB41L3, DDX17, TGM2, XPO5, MTX1, COL6A3, PDLIM5, RRP12, DDX27, BGN, PRPF40A, ANTXR1, DSG2, FHOD1, RPRD1A, IL16, SLC25A10, HNRNPA2B1, CSTF2, CAVIN3, PLG, CXADR, EEF1E1, C1S, RCN2, EMILIN1, SAA4, SEC23A, MCM4, KANK2, COL1A2, DCN, MTPAP, VCAM1, DAB2, ANGPTL2, CCAR1, DGKA, EVL, MMP2, C7, APOA4, PDGFRB, MRPS27, TCERG1, ZMYM3, RBM25, ORC2, RUVBL2, ALDH1L2, NOP14, CLDN3, LUM, TGFBI, SF3B2, COA3, IGLL5, ORC4, CSRP1, PABPN1, MRPS23, TLN1, LASP1, MUC1, MRPS2, ILF2, F13A1, C8A, MCM7, PWP2, ZNF638, PES1, DDX21, OLFML3, DOCK11, TRAP1, C6, GNAI2, CNN2, THBS3, COL12A1, FLNC, PON1, VWA1, SVIL, ECM1, UQCC2, SRSF6, C8B, MYEF2, EFEMP1, COL4A1, TRIM28, MAP1A, EFTUD2, LMCD1, CYRIA, ITIH1, VWF, NUP205, MCAM, MRPS31, HNRNPC, DARS2, AEBP1, DEK, LIMA1, LRP1, PPP1R18, LAMB1, SERPINF1, TGFB1I1, TOP1, TNS2, APCS, SERPING1, NUP62, PARP1, FAP, SF3B3, PDLIM7, ITGA5, C1QC, CNN1, EHBP1L1, COL4A2, SNRNP200, CFB, RIPOR1, C9, NOLC1, AGT, RBM27, VCAN, RASIP1, PECAM1, SSRP1, ENG, HOOK1, HSPG2, SF3A3, NID1, NOC2L, FBN1, NUCLEOLIN, COL15A1, COL6A2, FAM114A1, EHD3, COL6A1

Column: 12014_2024_9451_MOESM8_ESM.xlsx-Supplemental_Table_17-Gene
Genes (479): TOLLIP, SAMM50, UMPS, SNRNP70, EIF3L, GMFG, BPHL, CAPZA1, SIN3A, CPXM1, MIPEP, MRPS7, PRUNE1, NUP107, TBK1, EPB41L2, PDLIM2, NUP88, MRPL11, RPS2, KRT1, NPNT, PLCG1, ITPR1, UQCRFS1, CYB5R3, STEAP3, CTNNBL1, PKP1, MRPL37, DDX41, VAPB, HPX, MRPS26, AP2A2, SPECC1L, TFAM, ATP6V1B2, RRS1, CPT2, DARS1, LGMN, SF3B6, APOC1, ARHGAP45, SLC25A3, RPS4X, NCF2, SKAP2, PRPF4, ASS1, FARSB, DES, BCL2L1, SF3A1, RASAL1, BUB3, POR, TMEM41A, DLAT, TSLIG3A, DCD, MRPL47, NAXE, UQCRC1, ZC3H15, ACIN1, ATPAF1, COQ6, ITIH3, PPP6R2, NUP153, TRMT10C, TGM3, SH3KBP1, CLMN, MRTO4, NPL, HNRNPL, MTA1, PLS1, STK10, DOCK10, MPP1, HCLS1, FMNL1, PUS7, MRPL19, SUPV3L1, RPL15, RALY, CTNNA1, RCN3, ARHGEF17, SLMAP, PLXNC1, CHCHD3, NECAP2, CD14, KRT78, NUP98, TBXAS1, A1BG, RBM8A, TTI1, CSTA, ATP5PD, FERMT3, DHX15, HMOX1, SRSF7, DOCK2, FKBP1A, ANXA5, COX7A2L, ITGAM, MRPL39, VAV1, GIMAP4, RABEP1, RAB10, ALOX5, PDCD11, MRPL1, BYSL, TCOF1, MED24, MYO5A, DCUN1D5, SRSF5, WBP11, DDX56, C4BPA, RPS9, AHSG, PHB1, RPL10A, LYZ, HDHD5, SNX8, MNDA, VDAC1, SRSF10, COL8A1, NOP56, ARMC10, PPP1R9B, ARHGAP25, FGG, RARS1, PHB2, PLIN3, IRAG1, LSP1, DSC2, PLXNA1, STAT2, RPL9, DPYSL3, PLTP, GET3, HNRNPUL1, CGN, AOC3, MRPS35, AMBP, APOO, CTR9, SCCPDH, SMC3, GPX3, ITGB1, CEBPZ, TUBB2A, COPS5, NPM1, OSBPL8, NUP58, TF, ARID4B, PALM3, FNDC3A, VDAC2, MPRIP, ELMO2, DNAAF5, DENND2D, FN1, ZFYVE16, FGB, SH3PXD2B, RPL7A, SERPINC1, NLN, MYO1E, TSTD1, RPS11, HADHB, HADHA, LSM14A, PLS3, SUMO1, MRPL15, NAT10, COPG1, FEN1, MMP14, RPL6, RPL35A, KIAA0319L, HNRNPR, HEATR1, LARP4B, CBR1, DDX51, PRPF38B, MYO1D, DHCR7, SLC25A5, TSNAX, ELMO1, CDH13, NKRF, PDHB, AFG3L2, DYSF, SLC4A1, ABCB10, TARS2, ATP1A1, SKIC8, NUDT16L1, RPL30, EIF4G1, TOM1L2, INTS13, HLTF, NAGK, RHOG, NCKAP1L, SCO1, DKC1, C1orf198, MRPS28, TRA2B, EIF2AK2, RBMX, AZGP1, STX12, UAP1L1, GBA1, CD163, HNRNPA3, CCDC80, INPP5D, EPB41L5, DSG1, MRPL49, API5, HSPD1, VPS13C, SYNJ2BP, WDR43, PTCD3, CAD, WDR12, CORO7, LARP1, TYMP, PLXDC2, ARHGAP18, SNX18, EEF1G, STX7, PUS1, PREX1, RPS18, PDLIM3, SLC34A2, ARFGAP3, JAK1, SORBS2, GOLGA3, NDUFC2, NUMA1, PTX3, CFL2, C1QBP, MYO1F, PRPF19, AGK, EXOSC10, PTPRC, ATP5MG, LUZP1, MOSPD2, DDX46, UQCRB, WDR44, XRCC1, DDX20, MICAL1, DHTKD1, AATF, NNMT, F2, DSC1, PNO1, XRCC5, CCDC88A, NOL10, MRPL43, NUP93, THEM6, TUBB6, RPL27, MGST3, MXRA5, MYH10, CDC73, CD2AP, RPL8, RAD50, DHODH, ANP32A, RAB5C, APOBR, BAX, PTBP1, ITIH5, APOE, SMC1A, RPL18, FTL, GSDMA, PSPC1, RPS7, ASPN, UGDH, DMXL1, RBM28, GAB1, KRT7, IMMT, VTI1B, APOL1, TOMM70, ALB, MRPS5, FTSJ3, RDH13, ABCD3, CDK9, NELFB, RPLP0, DTYMK, ORC5, ABCF3, PLOD1, CCDC127, RANBP2, RRBP1, PDHA1, FLG, SERPINA5, KRT2, DDB1, SMIM20, POLB, STIP1, GC, ACSL3, ZZEF1, KLKB1, KRT9, ITGAX, TOMM5, CFI, SEC24D, MRPL44, MRPL28, SSB, CNNM4, RPL3, LMOD1, RUVBL1, GNPAT, TPM3, ORC3, NOC3L, SPTA1, MRPL18, SULF1, KRT71, SERBP1, MRC1, ECHDC1, ARG1, MACROH2A1, DAP3, DNAJB1, HNRNPAB, RPL27A, PGAM5, TSN, ACAD9, DNAJA2, HSP90AB1, SMPD4, WAS, LIG3, SSBP1, COL11A1, KRT10, PUM3, DBNL, COX6C, RSF1, VDAC3, XPO1, ASH2L, FAM91A1, AKAP13, SFXN3, CAT, HP, ITSN1, HRNR, MARCKS, BCAR1, IMP3, CRYL1, DDX10, CA2, KRT77, ACOT9, CDC5L, CLIC4, THRAP3, TOP2B, FKBP4, RASAL3, MAIP1, NOL11, SBSN, MRE11, RPL13A, PRDX5, TACSTD2, TOM1, PRPF6, UQCR10, C1QB, TNXB, CALML5, GIMAP1, PGK1, CSNK2A1, GPC1, STXBP1, MAP7D1, CASP14, WRNIP1, FGA, SYNCRIP, CS, ALDH5A1, DBT, EIF4ENIF1, TSC1, HNRNPA0, SCAMP2, NIT1, TSC2, MYO1G, POLR2E, BAG3, ANP32B, LARP7

Column: 12014_2024_9451_MOESM8_ESM.xlsx-Supplemental_Table_19-Unnamed_2
Genes (53): POR, NNMT, SLC34A2, PTPRC, CA2, FKBP1A, TF, DHODH, ALOX5, INPP5D, KRT2, HMOX1, COL11A1, F2, STIP1, FGA, TACSTD2, FGB, MRC1, KLKB1, TUBB2A, MARCKS, JAK1, UMPS, SERPINC1, RPL3, ITGAM, TOP2B, XPO1, ATP6V1B2, ITGB1, TPM3, POLB, CPT2, SYNCRIP, COL8A1, TBXAS1, FN1, MMP14, EIF2AK2, SLC25A5, ATP1A1, PHB1, FGG, CDK9, HSP90AB1, ALDH5A1, PRDX5, CAT, AOC3, BCL2L1, TYMP, ALB

Column: 12014_2024_9451_MOESM8_ESM.xlsx-Supplemental_Table_19-Unnamed_14
Genes (7): TOP2A, KHDRBS1, CACNA2D1, CD47, KDM1A, LGALS1, DMD

Column: 12014_2024_9451_MOESM8_ESM.xlsx-Supplemental_Table_19-Unnamed_26; 12014_2024_9451_MOESM8_ESM.xlsx-Supplemental_Table_19-Unnamed_38
Genes (47): ENTPD1, EPCAM, NT5E, COL5A2, COL6A3, COL4A1, TOP1, C3, MYLK, NUP62, PARP1, FAP, CYP51A1, CLU, C5, VWF, MMP2, COL5A1, C1R, PRKDC, COL14A1, C1S, COL15A1, COL1A1, POLD1, TNC, STAB1, AGT, COL4A2, APOB, SERPIND1, COL6A2, CFB, PDGFRB, COL1A2, MUC1, ENG, MAP1A, COL3A1, LRP1, PLG, COL6A1, NUCLEOLIN, COL12A1, APCS, APOA1, CFH
